Paper: PMC7731458
Gene lists read by software from the paper's tables and supplementary files (Rummagene). Names were converted to human gene symbols, whatever the organism studied; row order is not kept.

Column: 13578_2020_Article_505.nxml--Site
Caption: of the molecular mechanisms and biological functions of EZH2 modifications in cancer progression (Fig. **1**)  Functions of EZH2-PTMsS21JAK3GSK3βCDK1JAK2CDK5MELKp38CDK2AMPKS73, S84, S87, T313 and S729K348K307SETD2PRMT1–Smurf2β-TrCPTRAF6FBW7CHIPUSP7USP1USP36
Genes (15): CDK1, CDK2, CDK5, FBXW7, JAK2, JAK3, MELK, PRMT1, RPS21, SETD2, STUB1, TRAF6, USP1, USP36, USP7
